Source: Rummagene, which extracts columns of genes from supplementary tables. Genes are given as human symbols even where the study used another organism, and not in the table's order.

Genes (6): RPS19 PSMD1 RPS13 RPS15 RPS17 RPS5
Column: microorganisms-10-00816.nxml--Symbol
Caption: conducted CCA among them. Microbial phyla that were chosen for CCA are listed in **Table 3**  Symbols for microbial phyla used in canonical correspondence analysisS1S3S5S7S9S11S13S15S17S19

Paper: PMC9028755
